Paper: PMC7411154
Gene lists read by software from the paper's tables and supplementary files (Rummagene). Names were converted to human gene symbols, whatever the organism studied; row order is not kept.

Column: Table_1.XLSX-Tabelle1-Gene_name
Caption: Arp2/3 complex and cofilin as well as the novel interactor ILK (Figure 4A and **Supplementary Table S1**)  Click here for additional data file
Genes (115): ACTA1 ACTB ACTG1 ACTN1 ACTR2 ACTR3 AIMP1 ARHGDIA ARPC1B ARPC2 ARPC3 ARPC4 ARPC5 ARPC5L ATP5ME BAG2 CAV2 CAVIN3 CCT2 CCT3 CCT5 CCT6A CCT7 CCT8 CD63 CFL2 CLIC1 CORO1A CORO1B CORO1C CRIP2 CSE1L CSNK2B CTTN DAD1 DBN1 DDX39A DNAJC9 DPYSL2 EEF1D EIF5A FEN1 GRB2 GSN GSTP1 HM13 HNRNPAB HNRNPUL2 HSPA1A HSPB1 ILK IQGAP1 LDHA MAGOH MYL6 NADK2 NAP1L4 NDUFB10 NRAS OR2K2 PFKP PGK1 PHB2 PHGDH PPA1 PSMC1 PSMC4 PSMD7 RAP1A RCN1 RNH1 RPL10 RPL12 RPL13 RPL15 RPL18A RPL21 RPL23 RPL24 RPL26 RPL27A RPL28 RPL29 RPL36 RPL4 RPL6 RPL7 RPS11 RPS21 RPS23 RPS24 RPS25 RPS26 RPS27L RPS3A RPS7 RSU1 SDCBP SF3B5 SNAP23 SSB STK26 SYNCRIP SYNE2 TCP1 TGM2 TMEM109 TMOD3 TOMM20 TWF1 TWF2 UBA1 VAPB WDR1 YWHAB
